Paper: PMC8106131
Source: Rummagene, which extracts columns of genes from supplementary tables. Genes are given as human symbols even where the study used another organism, and not in the table's order.

Column: 12864_2021_7654_MOESM4_ESM.xlsx-Table_S4-Unnamed_2
Caption: To confirm the reliability of the identified CNVRs, we randomly selected nine CNVRs (CNVR 1**4**)  Additional file 4: Table S4. qPCR primer and probe sequence information
Genes (10): ADGRA1, DSCAM, ELFN1, GATD3, GCG, LIFR, MAPRE2, PCID2, PUSL1, SGMS2

Column: 12864_2021_7654_MOESM6_ESM.xlsx-Table_S6-Unnamed_7
Caption: A total of **6**  Additional file 6: Table S6. Information of genes in the significant CNVRs
Genes (335): ACOT7, ACSF3, ADAM8, ADAP1, ADARB1, ADARB2, ADGRD2, AGPAT3, AGXT, AIRE, AMZ1, ANKRD10, ANKRD11, ANO1, ANO9, AP2A2, APBB1, ARHGAP23, ARHGEF7, ASB1, ASCL2, ASRGL1, ATP11A, ATP4B, B3GALT4, B3GAT3, B4GALNT4, BANP, BNIP3, BRAT1, BRSK2, BSCL2, C11orf98, CACNA2D2, CALY, CAPN10, CARS1, CARS2, CATSPERG, CAVIN3, CBFA2T3, CCDC42, CCND1, CD151, CD81, CDH15, CDHR5, CDK10, CDKN1C, CEND1, CFAP46, CHD5, CHID1, CHLSN, CHMP1A, CHST12, COL18A1, COL21A1, COL4A2, COX19, CRACR2B, CROCC2, CSKMT, CSTB, CTSD, CTU2, CUL4A, CUTA, CYB561D2, CYBA, CYP2E1, CYP2W1, DACH1, DAXX, DBNDD1, DCHS1, DCUN1D2, DEAF1, DEF8, DENND2B, DHCR7, DNAAF5, DPEP1, DPF1, DPYSL4, DRC4, DRD4, DUSP28, DUSP8, ECHS1, EEF1G, EIF3B, ELFN1, EML3, EPS8L2, ERFE, ESPN, ESPNL, F10, F7, FADD, FAM20C, FANCA, FARP2, FGF19, FGF3, FGF4, FOXL3, FSTL4, FUOM, GALNS, GANAB, GATD1, GNA12, GNAI2, GPC1, GPER1, GPR153, GPR179, GPR35, GRIFIN, GRM4, GRTP1, HDAC4, HES2, HES3, HES6, HMCN2, HPX, HRAS, HYAL1, HYAL2, HYAL3, IFITM3, IFITM5, IFRD2, IFT54, IL17C, ILK, ILKAP, INCENP, ING1, INPP5A, INS, INTS1, INTS5, IP6K3, IQCE, IRF7, ITGB2, ITPR3, JAKMIP3, KCNAB2, KCND3, KCNK6, KCNQ1, KIF1A, KIFC1, KLHL30, KNDC1, KPNB1, LAMP1, LEMD2, LFNG, LMNTD2, LMO1, LRRC27, LRRC46, LRRC56, LRRFIP1, LSMEM2, LSP1, LTO1, MAD1L1, MAFK, MC1R, MCF2L, MICALL2, MOB2, MRPL10, MRPL17, MRPL45, MTA2, MTG1, MVD, NADSYN1, NAP1L4, NAXD, NDUFA10, NEK6, NKX6-2, NLRP6, NOL9, NPEPPS, NPHP4, NR5A1, NUDT1, NXF1, OLFM3, OSBPL5, OSBPL7, OTOS, PABPN1L, PASK, PCID2, PDE3A, PDGFA, PDXK, PER2, PFDN6, PFKL, PGGHG, PHF1, PHLDA2, PHRF1, PIDD1, PIEZO1, PIK3R5, PIK3R6, PKP3, PLEKHG5, PNPLA2, PNPO, POLR2G, PPFIA1, PPP1R14A, PRDM7, PRKAR1B, PRR33, PSMB7, PSMD13, PSMG3, PTDSS2, PTTG1IP, PWWP2B, RAB20, RAMP1, RASSF1, RASSF7, RBM44, RGL2, RIC3, RIC8A, RNF166, RNF207, RNH1, RNPEPL1, ROM1, RPL22, RPLP2, RPS18, RRP1, RRP1B, RRP8, SCART1, SCGB1A1, SCGB1D1, SCLY, SCRN2, SCT, SDK1, SEMA3B, SEPTIN2, SIGIRR, SIRT3, SLC19A1, SLC25A22, SLC67A1, SLC9D1, SLCO1C1, SMPD1, SNAI3, SNED1, SNX8, SOCS7, SP6, SPATA2L, SPG7, SPINT2, SPIRE2, STK32C, STK33, STX5, SUMO3, SUN1, SYNGAP1, SYT8, TAF10, TAF6L, TALDO1, TBKBP1, TBX21, TCERG1L, TCF25, TFDP1, TH, TMEM115, TMEM179B, TMEM184A, TMEM223, TMEM80, TNFRSF25, TNNI2, TNNT3, TOLLIP, TPP1, TRIM3, TRIM66, TRPM2, TSPAN32, TSPAN4, TSPEAR, TSSC4, TTC9C, TTYH3, TUB, TUBGCP2, TUBGCP3, UBE2G2, UBXN1, UNCX, UQCC3, VPS52, VPS9D1, WDR46, WDR74, WDR87, YIF1B, ZBTB22, ZC3H18, ZFPM1, ZMYND10, ZNF276, ZNF469, ZNF511
